Paper: PMC9428751
Gene lists read by software from the paper's tables and supplementary files (Rummagene). Names were converted to human gene symbols, whatever the organism studied; row order is not kept.

Column: fimmu-13-941547.nxml--Gene
Caption: did not conform to normal distribution. Primers used in this study are listed in **Table 3**  Sequences of primersALOX5APAQP9AZGP1CCL13CST1EMR3F13A1GAPTMUC7NCF2PIPPRR4STATH
Genes (13): ADGRE3 ALOX5AP AQP9 AZGP1 CCL13 CST1 F13A1 GAPT MUC7 NCF2 PIP PRR4 STATH
